Paper: PMC12171002 (part 1 of 2)
Source: Rummagene, which extracts columns of genes from supplementary tables. Genes are given as human symbols even where the study used another organism, and not in the table's order.

Column: jcav16p2578.nxml-Table_3-Target
Genes (6): APOE, EGR1, JUN, MMP1, PRKCA, STAT1

Column: jcav16p2578s1.pdf-0-Gene
Genes (7): APOE, EGR1, GAPDH, JUN, MMP1, PRKCA, STAT1

Column: jcav16p2578s1.pdf-1-gene_logFC
Genes (52): BACE2, CACNA1H, CAMK4, CD36, CD55, CHN1, CHST15, COL12A1, DLX3, DNAJC6, FAM9C, FILIP1, GABRA5, GALNT14, GALNT18, GNAI1, GRID1, HSPA12A, HTRA1, INHBA, JAKMIP1, KHDRBS3, LMX1B, LRATD2, LRRK1, LRRTM3, MMP1, MYO6, NFATC1, NTN1, PDGFC, PDLIM1, PERP, PLPP2, PPIC, PTGER3, PTPN3, RALYL, RUNX3, SACK1H, SFMBT2, SHTN1, SLC4A10, SLC4A4, SOST, SOX8, ST3GAL1, SYN2, TAFA4, TBR1, TDO2, ZC3H12C

Column: jcav16p2578s1.pdf-2-PPARG
Genes (47): ADCY8, ADGRL3, BARX1, CA13, CFAP46, CFAP47, DMBX1, DPP4, DPYSL3, ECEL1, EGR2, EOMES, EPHA6, FGFR2, FOXO1, GALNT1, GLRB, GRIN2B, HMX1, HOXB13, JAK1, KANK1, KIF26B, LSAMP, MAP3K2, MLKL, MMP3, MNX1, MOCOS, NMU, NPTX2, OLFM1, PAPPA, PRDM16, PRKCB, RIPK4, SGCG, SPATA1, SSH3, STK32B, SYT17, TMEFF2, TRIM58, TSLP, TTC39C, TWIST2, VEGFC

Column: jcav16p2578s1.pdf-3-PPP2R2
Genes (48): AGPAT3, ALPL, ARNT2, ARRDC4, CACNB4, CCDC14, CCPG1, CD226, CPEB2, DNAJC1, EFCAB5, FGF1, FGF10, FRRS1L, GABRQ, HECA, HPSE, HSD11B1, ICOSLG, KAZN, KCNH3, KLHL29, KRT18, LAMC3, LRRC7, MAMLD1, MICAL2, MMP12, MSX2, NKX2-5, NRG1, OPN5, OSGIN1, PCDHB1, PDGFA, PIERCE2, PLPP3, PTPRE, RNF144A, SEMA3C, SLC1A1, SLC24A4, TBC1D3, TLR7, TNFSF14, TOX2, WLS, ZNF365

Column: jcav16p2578s1.pdf-4-ACSS1
Genes (47): ACE, ADGRE2, AKR1C2, ATXN3L, CACHD1, CCDC3, CHD5, COBL, COMP, DEF6, DEPTOR, EPHB2, FNDC4, FOXF2, HOPX, IQANK1, KCNQ3, KITLG, KNDC1, LDAF1, LPXN, LURAP1, MAFA, MAPT, NAV1, NECTIN1, NOTUM, OTUD1, PKIB, PMEPA1, PSD2, PTCHD4, RHCG, RIN3, ROR1, SATB2, SFXN3, SH3RF3, SLIT1, SOX7, STOX2, TFAP2E, TFCP2L1, TSHZ3, VDR, VGLL3, ZNF804A

Column: jcav16p2578s1.pdf-5-CDHR1
Genes (43): AR, ARC, ASIP, C1QL4, C1orf105, C3, CALN1, CFAP20, CITED2, CPT1A, CYP4F2, EEF1A2, EFCC1, EML6, FAM81A, FGD4, FOXE1, GPR176, GPR27, HLX, HYLS1, KLHL31, LGI3, LMCD1, LRRCC1, MAPK15, MYLIP, MYORG, NPTX1, PARD3B, PRDM16, PRDM6, PRPH, RIPK4, SDK2, SMAGP, SYCP2, TBXAS1, TESC, TMCO4, TMEM26, TRIB2, ZFYVE28

Column: jcav16p2578s1.pdf-6-GUCY1A
Genes (47): AHNAK, AK4, ATP8B3, BMAL2, C6orf141, CALB1, CD70, COL3A1, CYP2S1, DERL3, DOC2B, ENTPD2, FERMT1, GAS7, GNAT3, GPD1, GPRC5A, IL1R1, IMPG1, JUN, KCNIP3, LAMP3, LGI4, MCC, MCOLN3, NEK10, NKAIN1, PLCG2, PODXL, RASSF2, RMDN2, RNASE4, SGK3, SGMS2, SLC22A3, SPMIP4, SSH2, SYNE3, TAFA1, TATDN2, TMEM17, TMEM51, TPSG1, TRIM7, TSPAN9, TTLL7, USP43

Column: jcav16p2578s1.pdf-7-TSPAN1
Genes (47): ACSL1, ADORA1, AKR1C1, ALOX12, ANG, CA7, CBLN2, CCNO, CD9, CDH23, CHMP4C, CORO6, CSRP1, DOLK, ECHDC2, FABP5, FDX1, FGD3, FGD5, FOXA3, GBX2, HOXC12, IRAK4, ITGA6, ITGB3, ITPR2, ITPR3, KCNH4, MCOLN2, MEOX1, MFSD2A, MMP16, NDRG1, NPAS1, NPPC, OGFRL1, OSTF1, P2RX5, PAG1, PHLDA2, PRPH2, SEMA3D, SLC9A2, STAMBP, TLR8, USH1G, ZYG11A

Column: jcav16p2578s1.pdf-8-P4HA2
Genes (42): ABCC8, ADGRD2, AGTR1, ANKRD2, CA12, CDH15, CHRM4, CLDN11, CTSZ, DAZL, EPB41L4A, EPHA10, FRMPD1, HCAR3, HPCAL4, HSD3B7, HTR1F, INKA1, KIF5C, LARGE2, MAP3K5, MYZAP, NOG, OR2W3, PFKP, PLD1, PRRT4, PTPN6, RET, RNF212, RTTN, SGCA, SLC27A2, SLC4A11, SLC9A7, SNX16, SORBS1, SYPL2, SYT7, TMEM26, TMEM64, VSTM4

Column: jcav16p2578s1.pdf-9-ALDH3B
Genes (38): ANKRD1, ATP2A3, CAMK2B, CFTR, CMPK2, CNTF, DAPK2, DKK2, DLX4, DOCK5, DOK6, FBN1, GATA2, GDPD5, IFNLR1, IGFBP4, JAM2, KCNK6, KDELR3, LAMA3, LGI2, LURAP1, MSRA, NFIB, NKX3-1, OTOP2, PMP22, PTGES, RCN3, SH2D3A, SHB, SMOC1, SNAI1, SYT12, TMX4, ZDHHC2, ZNF703, ZNF704

Column: jcav16p2578s1.pdf-10-TRNP1
Genes (40): ADGRG6, AHR, ANTXR1, ARL4A, ATP8B4, BATF3, CHRNA7, CLMN, CTH, CTSH, DUSP9, EGR1, EPHA8, FBXL16, FHIP1A, FOXA1, FXYD5, GALNT1, GJA3, GMPR, HTRA4, IGSF9B, KLF2, KRT8, NKX2-3, NPAS2, PLAAT3, PRKAG2, PRPS2, SHISA4, SLC16A1, STAT1, SYTL2, TAGLN2, TMC3, TMEM51, TMEM98, TPBGL, TUBB2A, WIF1

Column: jcav16p2578s1.pdf-11-GASK1B
Genes (43): A4GALT, ABHD15, ABLIM1, AHCY, ANKRD1, ANO1, BMP2, BMP7, C1R, CARMIL1, CHRD, CHST6, CSPG5, DCLK2, DNAAF1, DTX4, EGR3, ESAM, FOXD2, HERC5, HIPK2, IL6R, KIF7, MAMSTR, MBOAT1, MRAP2, NPFFR2, PCDHB1, PMAIP1, POU6F1, RIPK2, SIRT1, SLC30A3, SLC35D3, SMCO2, SRRM3, TIMP1, TMSB4X, TP73, TXNIP, UBE2Q2, UNC93B1, ZHX2

Column: jcav16p2578s1.pdf-12-NFATC2
Genes (42): AKR1B1, ASIC5, CABYR, CCDC69, CFHR1, CHST11, CNRIP1, CYBRD1, DAAM2, DOP1B, ERFL, FRMD8, GAB3, GABBR2, GPR137, IGFBP6, ITPKB, ITPR1, KAT2B, KIFC2, LRAT, LRRC73, MAN1C1, MMP13, MOCS1, NIPAL2, NMRK1, NOS2, NR2F2, PCDH10, PLIN5, RHOV, SEMA7A, SMKR1, SMYD3, SPINT2, SRGAP1, STEAP3, TANK, TRIM46, TYRP1, VIP

Column: jcav16p2578s1.pdf-13-ARRDC2
Genes (40): AKAP19, AKR1C3, ATOH8, BARX2, CASP10, CELSR1, CTNNA3, DBNDD2, DCAF4, DLGAP2, DMKN, GPRC5B, HS6ST2, HTR7, KCTD12, LIN28A, LINGO1, LIPA, MAP3K7, MATK, MCIDAS, MCUB, MEGF11, METRNL, MMP10, MYO5A, PNPLA5, PRNP, RAB27A, RHAG, SEMA3G, SH3BP5, SLC41A2, SPATS2, SPINK1, STXBP2, SUGCT, TMSB4X, VILL, YPEL2

Column: jcav16p2578s1.pdf-14-MYO7A
Genes (45): ANKH, ATP10A, C1D, CCDC14, CFAP53, CNNM2, DECR1, DEPP1, EDA, EEPD1, ELL2, FAM78B, FSTL3, FUT4, HSF2, IL27RA, KCNC4, MAP9, MEOX2, NEURL1, NT5C2, PATE2, PCDHB7, PLXND1, PRKCA, PROC, PSD4, PUS7L, PXDC1, RPL23A, SCN5A, SEPTIN3, SERINC5, SH3RF1, SLC22A1, SLC35E4, SPATA2, TLE1, TNNC2, TTPA, TUBB2B, TUBB8B, ZBTB41, ZFP91, ZNF654

Column: jcav16p2578s1.pdf-15-ABCG4
Genes (46): ABTB2, ALCAM, ANGPT1, AOPEP, B3GNT7, CADM2, CDC25B, CDO1, CLDN23, CREG2, DLK2, DUSP2, DYNLT3, EPHX2, FAM20C, FAS, FAT4, FOXH1, HSPA4L, IGDCC4, IGSF11, IL17RD, LEMD3, LYSMD2, MB21D2, MORC4, MTMR11, MTSS1, NIBAN1, NPVF, OSGIN2, PAQR5, PAX1, PDE6A, RELL1, RGS20, RHBDL3, RIPPLY3, SLC19A3, SLC66A3, SLITRK5, SMYD3, TLE2, TMEM11, TMSB4X, UBE2Q2

Column: jcav16p2578s1.pdf-16-KLF4
Genes (41): ABRACL, ASZ1, CNIH3, EFNA2, EMID1, F11R, FBXO32, FXYD1, FXYD6, HEBP2, IQCK, KCNT2, KLF13, LARGE1, LIN7A, MEGF8, MYLK2, NAAA, NDRG2, NECTIN1, NHSL1, OCA2, PLAGL1, PLIN1, PRSS23, REEP2, RFTN1, RNF157, RPRML, SAT1, SCD5, SEPTIN4, SLC35G2, SLC39A4, STOM, TCF15, TFR2, TMSB4X, VSTM2L, WNT7B, ZFAND4

Column: jcav16p2578s1.pdf-17-HMCN1
Genes (36): ABTB3, ANXA1, BBS10, BTBD8, CCDC14, CCDC15, CLMP, CNTNAP1, CPQ, CRYAB, CXCL6, DTX3L, FABP4, HLA-C, HNRNPD, IFIH1, KIF13B, MYLK4, MYMX, NRN1, PPBP, REELD1, RHOU, SESN2, SIGLEC1, SLC44A2, SLITRK1, SNN, SSC5D, STAT2, STC2, TMED5, TMEM17, TNNT2, TRPV2, VNN2

Column: jcav16p2578s1.pdf-18-BCHE
Genes (31): ACVR2B, ADGRE1, ANKRD1, ANKRD7, BCO1, CCDC14, CLTRN, CNTNAP1, GEMIN8, GPC3, GPD2, GPR149, GREB1, H2BC8, H3Y1, LEKR1, LYG2, MTF2, OLFM3, PARP14, PELI1, PTH2, RTN1, SMTNL1, SPATA1, STAR, TNS1, UBE2L6, USP26, VCL, ZNF680

Column: jcav16p2578s1.pdf-19-MT1E
Genes (36): ADH6, ATXN1, C16orf96, CAPN6, CCDC71, CSRNP3, CYP4F22, DISP2, DST, ENPP1, FRG2, FRG2C, H1-2, H2AC11, HNMT, KCNMB4, LRCH2, MAMDC2, MRC1, MSRB2, PPP1R9B, PRDM1, RBKS, RIN2, SALL2, SORT1, TCP10L, TMEM17, TMSB15A, UNC80, UTRN, WDR25, ZNF528, ZNF568, ZNF596, ZNF880

Column: jcav16p2578s1.pdf-20-TRIM38
Genes (33): ABCC6, ANKRD2, APOL4, ARL9, ASIC4, C1orf162, C2orf15, CASP5, CDKN1A, CFAP58, CP, CRIM1, CSH2, DDIT4, DPYSL5, ERBB4, GRHL3, IMPG2, IRX6, KHDC1, KRT24, MYO15A, NELL1, NPL, NR5A2, OPALIN, OPN5, RTN2, RWDD3, RXFP1, SLF2, XK, ZNF697

Column: jcav16p2578s1.pdf-21-USP30-A
Genes (38): AMOT, C5, C8orf88, CHAC1, CLPTM1, DACH1, DGKI, DNAI3, DNAI7, ELAVL3, ERP27, ESPN, ETS1, FLT3LG, GRIP1, GRM8, HLA-DPB1, KCNK12, MISP, MLIP, NRXN3, NUDT10, PDZRN3, PMP2, PPP1R3A, RIT2, RNASE1, RNASEL, SEMA3E, SLC5A5, STX18, STXBP5, TMEM37, UBTFL1, UGCG, VLDLR, WARS1, ZNF626

Column: jcav16p2578s1.pdf-22-PAN3-AS
Genes (40): ACTL8, ADGRL2, AGAP2, ANXA10, ASNS, B2M, C1GALT1, DNAH6, EBI3, EDNRA, EDNRB, FAT3, FZD3, GJA5, GLT1D1, GRM1, MAGEA1, MPP4, NCCRP1, NGFR, NTF4, P2RX3, PCM1, PRSS8, RGS22, RINL, RIPK4, RTL9, S1PR3, SBK1, SCAND3, SEMA6A, SLC2A12, STARD8, STEAP2, TRANK1, USP18, ZBTB8B, ZFPM2, ZSCAN1

Column: jcav16p2578s1.pdf-23-PBX3
Genes (40): AIM2, ATP1A2, BTN3A1, CA2, CD200R1, CLPSL2, CLRN3, CPNE8, DMD, DPYS, FBLIM1, GAB2, GRIN1, H2AC6, IFI35, IRF1, KCNE1, KCNN3, KDM4E, LARP6, MAGED2, MBD3L5, MYLK3, NAB1, NECTIN4, NUGGC, PCBP3, PKDREJ, RCAN1, RGS4, RSPO3, SCTR, SLC7A2, SP110, SSC4D, SYN3, THBS4, THSD4, TM4SF4, TRIM43B

Column: jcav16p2578s1.pdf-24-TRIM69
Genes (40): ABCA6, AMPH, ARL10, BTN3A2, CACNG7, CDH11, CHN1, COL6A5, DCBLD2, DISP1, DLG3, DLGAP1, EPHA5, FBXO27, GPX3, H2BC12L, H4C8, IDO2, IGF2BP1, LCP1, LIN28B, MOV10, NES, P2RY1, PDGFB, PHF24, PHOX2B, RNF152, RPL10L, S100A1, SGK1, SH2D4A, SLC16A4, SLC7A7, SOX6, SP140, TBX10, TIGD2, TSPAN2, ZIC5

Column: jcav16p2578s1.pdf-25-LRRTM1
Genes (36): ACHE, ADCY10, BMP4, CALD1, CAV1, CPA1, DDO, ERVV-1, FERMT2, FGF21, GNG11, GRIK2, HEPH, HHIP, HHLA2, HOXB4, HOXB6, LAMA4, LRG1, LUM, MACIR, NR3C1, OR2B6, PAPPA2, PATL2, PDLIM3, PNMA8B, PTGER2, RBM20, SCN2A, SHISA3, SPATA4, STYXL2, TBC1D8, TEX19, ZNF860

Column: jcav16p2578s1.pdf-26-PTBP2
Genes (43): ADGRF1, ADM, ASB9, BMF, BMP5, BTG4, CACNG6, CBR3, CD207, CFAP91, CNDP1, CNTNAP1, DNAJA1, EXPH5, FGF14, FNBP1L, FZD2, H2BC11, HLA-G, HOXB5, IGSF1, IRF9, KCNC1, MYOF, NAV3, NFIA, PHGDH, PLCH1, PPP1R3A, PRTG, PTPRR, RAB9B, RIGI, SCG2, SLC25A2, SPTSSB, STX1B, SYBU, SYNPO2, TNC, TRIM15, ZNF736, ZNF830

Column: jcav16p2578s1.pdf-27-FGG
Genes (41): ACOX2, ADAM12, ASB2, COBLL1, COL6A6, FABP9, FBXO15, FUT1, GDAP1, H3C6, HMGN5, HNRNPC, INHBE, LOXL4, LRRK2, MAML2, MBD3L3, MBD3L4, MRPL35, NLGN1, NOVA2, NTRK3, PKD1L2, PPP3R2, PRKN, RBM11, RGS21, RGS8, RUNX1, SCN1A, SERP2, SLC17A6, SLC38A5, SLC6A15, SLC6A20, SOX2, TNIK, TRIM6, TSPAN6, XKR5, ZIC2

Column: jcav16p2578s1.pdf-28-MDM1
Genes (47): AKAP6, ANO5, APLF, ARID3A, BTN3A3, CA14, CBLC, CERKL, CHRNA9, CLYBL, CSF1, CSH1, EBF3, EFNA5, ERRFI1, ETV1, FABP3, FBXO39, FRAS1, FSIP2, GASK1A, GNG2, H2BC12, KCNK2, KYAT3, LRRN3, MGAT4A, MGP, NFE2, NFKBIZ, NMI, NPY1R, NWD2, OLFML3, OSBP2, PLOD2, POTEC, RASGRP1, RGS3, SP100, TMEM17, TNS3, TRIM10, TRIM43, XCR1, YPEL4, ZNF614

Column: jcav16p2578s1.pdf-29-SERPIN
Genes (44): AGPAT4, ATCAY, ATF3, BCAN, BEND4, CABP1, CLDN6, CNTN6, COL9A1, DCC, FCGR2A, FYN, GPR84, H4C9, HIF3A, HOXB7, IGF1R, KIF25, MBD3L2, MBL2, MYL7, MYOT, PAX9, PCDH19, PDE4C, RNF144A, SCN3A, SESN3, SH3BGR, SIPA1L2, SLC16A4, SLC27A6, SPOCK2, SPP1, SYT16, SYT4, TBX15, TCN2, TEX11, TSGA10, TTYH1, USP51, ZBTB20, ZSCAN4

Column: jcav16p2578s1.pdf-30-DNAH7
Genes (43): ADGRG1, BMPR1B, CASZ1, CIMAP3, CNKSR2, COL1A1, DACT1, DISC1, ELAVL2, EPAS1, ETV7, F2RL1, GABRB2, GABRP, GCNT1, GSAP, HEATR4, ICA1, IFIT3, IGFBP5, IL15, INSM2, ITGA2, ITPRID2, JUP, KCNMA1, KLHL32, MBD3L2, MC5R, MUC19, PARM1, PAX6, PGGT1B, PIK3CG, PLP1, PROB1, RASGRP1, RIOX1, SLC38A1, SLITRK6, SUSD1, XKR7, ZDBF2

Column: jcav16p2578s1.pdf-31-GPM6A-
Genes (40): ATP11B, ATP1B2, CD24, CD48, DACT3, DCN, DNAH11, EN1, F3, FGA, FGFBP3, FOLR1, FST, GAD2, GCNT4, GDNF, GIPC3, GLCCI1, GNA14, KRT25, LRRC8C, MAP7D2, MX1, NRROS, NUAK2, PALMD, PPM1L, RCBTB2, RIPOR3, RNF217, SERTM1, SKAP1, SSPN, TAGLN, TAMALIN, TLR3, TRIM49B, USP44, WFDC1, ZFP69

Column: jcav16p2578s1.pdf-32-SPAG6
Genes (43): ACOT12, ANXA3, C19orf84, CALCA, CALCB, CBR1, CDH19, CDH2, CETP, CYB5A, DNAJB1, DNM1, DYNC1I1, EHHADH, ENOX1, EPHB6, FRZB, GABRA1, GABRA4, GALNT1, GPR158, GRAPL, HFE, HGD, IRX5, KERA, LINGO2, MAGI3, MAPK10, MT1F, PDZD2, PLAU, RAB3IP, RGS16, SAP30, SLC16A1, SLC8A2, SYCP2L, TGFA, TMTC2, TRIM64, TSPAN1, VWA2

Column: jcav16p2578s1.pdf-33-RGS2
Genes (41): ABCA1, ABCA9, ADAM19, BACH2, BATF2, CFAP45, CPA4, DGKK, FBLN2, GATM, GRB14, GSG1, HOXD3, HRC, ICAM1, INPP5D, IQGAP2, JAG1, KCND2, KCNH1, LAMA2, MGAT3, NLGN4X, NPAS4, NR6A1, PARP9, PCGF5, PRSS35, PTH1R, PURG, RFPL4A, RND3, SAA2, SEMA6A, SIX1, SLC15A3, SOX5, SP140L, TRIM49C, TRIM71, UBA7

Column: jcav16p2578s1.pdf-34-ZNF493
Genes (48): ACTG2, AMOTL1, CAVIN2, CCR3, CD53, CHRDL1, CHST9, DBX2, DHRS2, DHRS3, EGLN3, EPDR1, FES, FLRT2, GABRA2, GABRG2, GPHA2, GRID2, INSIG2, IRX3, IZUMO3, KCTD16, LMO3, LTF, MPZL2, NELL2, P2RY2, PDGFRB, PIM1, PLAAT4, PNMA3, PTPRK, QRFPR, RFPL4B, SH3BP4, SHC2, SHC4, SLC44A1, SLC44A5, SLITRK4, SPX, ST8SIA1, SUCNR1, TENM1, TM4SF1, TMEM35A, TMTC1, TRIM49

Column: jcav16p2578s1.pdf-35-THBS1-A
Genes (46): APELA, AQP9, CCN1, CD69, CDH10, CDH6, CXXC4, CYSLTR1, DIO3, ELOVL2, ERVV-2, FADS2, GNG8, GRIA3, GRIN3A, HLA-DPA1, HNF4G, HOATZ, HOXB8, IL32, INA, ITGA4, KRT28, LGALS3, LGR5, LIPK, LRP2, MAOA, MEIS3, MMRN2, NLRC5, NXPH1, OR5AK2, PABPC5, PDZRN4, RBM47, RIPK4, RNF180, RTP4, S1PR1, SLC66A1, SYT1, TM4SF1, TMEM74, TRIM49D1, UTS2B

Column: jcav16p2578s1.pdf-36-SFTA3
Genes (47): ARPP21, ARX, BEX4, CAPS2, CCDC12, CCDC80, CNTN1, DGKB, DSEL, DSPP, FBN2, FLG, GFY, HLA-A, HLA-B, HOXD10, INPP1, KCNJ2, KHDC1L, LGR4, LRRTM4, MBP, MSR1, MYO3B, NID2, NKX3-2, NLGN4Y, OSTN, PDE11A, PDLIM5, PLAG1, PRKCH, PTX3, RERGL, RFPL1, SH2D2A, SLC16A3, SLC34A2, SULT2A1, TANC1, TECRL, TENM3, TGFB2, TNMD, TRIM22, UACA, ZNF385D

Column: jcav16p2578s1.pdf-37-CXXC4-
Genes (40): ABCD2, ACTA2, ALX4, ANKRD1, APOL1, BCL6, BMPR1B, CARTPT, CPXM1, CSF2RA, DDX60, DLC1, DOLK, ELF3, FGB, FOLH1, GBP2, IKZF3, LBX1, MARCKS, MPPED2, MPZ, NHSL2, NUPR1, OLFML1, OTOL1, PDE4DIP, POF1B, PSMB8, QPCT, RARB, RPA4, SAMD10, SUN3, TCIM, VANGL2, VSNL1, XAF1, ZDHHC2, ZFP42

Column: jcav16p2578s1.pdf-38-RGL1
Genes (46): ABCA10, ACTN3, APOE, C3orf70, CCR5, CCRL2, CDCA7L, CDH12, CXCL10, DTNA, ENO2, EPS8, FOXN4, GABRB1, GBP7, GIMAP2, HFM1, HOXD4, HOXD8, HTATIP2, IFITM1, IL26, IRF8, ITM2A, JPH1, KCNJ16, KCNJ3, MAP2, NEDD9, NOS1AP, OAS1, PCDH9, PDE3A, PPP1R3A, SCRG1, SGCE, SIX6, SLC7A8, SULF1, TFEC, TFPI2, THSD7B, TMCC3, TNIP3, TRIM64B, ZNF66

Column: jcav16p2578s1.pdf-39-SAMD9
Genes (45): ADRB1, APOL6, BDNF, BEX1, BMPER, C1orf21, CCDC33, CCN2, CDH7, CDH9, COL2A1, CTSF, CYP1B1, DEPDC7, DNAJC1, DOCK10, F2RL2, GAREM1, HOXB9, JPH2, LRP1B, LZTS1, MBL2, MLLT3, NEO1, OVCH2, PALLD, PCLO, PDE4DIP, PIK3C2G, POU4F1, RBPMS, RGS18, RIC3, SCHIP1, SLC1A3, SORCS1, TAP1, THRB, TRIM9, TRPS1, USH2A, ZNF439, ZNF516, ZNF835

Column: jcav16p2578s1.pdf-40-NEFL
Genes (46): ABCA5, ADD3, AGT, ANK3, ANTXR2, CHODL, DSG2, DSG3, EFNB2, EPB41L3, FCGRT, FGF5, FOXL2, FRRS1, GAD1, GBP3, GCNT2, HAS2, HOXD9, IFI16, IFNG, KCTD14, KRT222, LMO4, MDFI, MDGA1, MLH1, MYH15, NEGR1, NIPAL4, PGPEP1, PHOX2B, PLCB4, POU3F4, PRL, QPRT, RADX, RERG, SCIN, SLIT2, TMEM47, UCHL1, UGT3A2, VEPH1, VMO1, ZNF354C

Column: jcav16p2578s1.pdf-41-MGAT4C
Genes (44): ARL4C, BOC, BRINP3, CCSER1, CD40, CDK6, CLDN17, DCLK1, DDAH1, DLK1, FGF18, FRMD7, GLUL, HAND2, IKZF2, LMO1, MAP2K6, MAT1A, MMP8, NETO1, NKX2-1, NR2E1, NRP1, OAS2, PCDH20, PDGFRA, PDGFRL, POU3F3, PREX2, PYGM, RIPOR2, RNLS, SAA1, SEMA6A, SHC3, SIX3, SLC2A10, SLC35G1, SNCG, SRPX2, TAC1, TPH2, ZNF432, ZNF737

Column: jcav16p2578s1.pdf-42-ZNF841
Genes (44): APOL3, ARMCX4, BICC1, C1orf226, CASP4, CER1, CNN1, CNTNAP1, COL4A6, CRABP1, CRABP2, DCDC1, DPYD, DSC2, EDIL3, EXO5, FGL1, FILIP1L, FOXG1, FREM1, GPC5, GPC6, GPR85, IL21R, ITGA8, KCNS1, LACC1, LRFN5, LRRC55, MBNL3, MME, NBEA, PCYT1B, PIP5K1B, PRDM8, PRR16, RASSF9, RIPK4, SOCS3, TBX18, THBS1, TLX3, ZEB2, ZNF85

Column: jcav16p2578s1.pdf-43-LINC006
Genes (50): A1CF, ANKRD2, CACNA2D1, CD248, CLDN8, CNTN4, CTNNA2, CYB5R2, DSC1, DTX3, EBF2, FLRT3, FMN1, FRY, GBP1, GPM6A, GRIK1, HAPLN1, IDO1, IFI27, IGFN1, INPP4B, ISL1, KANK4, KCNMA1, L1TD1, MMRN1, MUC15, NEFH, NRK, NTS, PDE4DIP, PITX2, PSD3, PSMB9, PTPRO, PXMP4, RGS13, ROBO2, RUNX2, SAMD9L, SCN7A, SLC7A3, SOX9, TDRD1, TRPM3, USP53, ZIC4, ZNF521, ZNF738

Column: jcav16p2578s1.pdf-44-RSPO2
Genes (48): ALX1, ANO3, ASS1, BAALC, CCDC17, CEMIP2, CNNM1, CPA2, CPED1, FGF20, FLNC, GBP4, GBP5, GRIA4, IL1RAPL1, L3MBTL4, LAMA1, MAML3, ME1, MFAP2, NDNF, NOX4, NRXN1, NTNG1, PCDH15, PDE1A, PDGFD, PEG10, PI15, POSTN, POU3F2, PTPRD, RORB, SDC2, SEMA6D, SHOX2, SLC30A8, SLC5A12, SNX7, STRA6, TIMP3, TLE4, TRHDE, UNC5C, VAV3, VCAN, XIRP2, ZIC1

Column: jcav16p2578s1.pdf-45-MSX1
Genes (40): ALPK2, ASXL3, BST2, CARD16, CASP1, CCR1, CEP41, COL1A2, COL6A3, DLX5, DLX6, EPHA3, EPHA7, ESRRG, EYA4, FIBIN, FIGN, FREM2, GPRIN3, HDAC9, ITGA1, KLHL14, LAYN, LHX8, LIN28A, MEF2C, MEST, MTUS1, OTOA, PAX2, PBX1, PRRX1, RGS1, SCN9A, SNCA, TRPC4, TWIST1, UCP2, ZFHX4, ZPLD1

Column: jcav16p2578s1.pdf-47-FLG
Genes (44): ACSM1, ADAM33, AR, BTBD16, C2CD4C, C6orf141, CALHM5, CALHM6, CFP, CHST1, CLDN2, DGKG, DPP4, ELMO1, FXYD2, GJA4, JAKMIP3, LRRTM2, MCOLN2, MRAP2, NAV3, NKX2-1, NKX2-4, PKHD1, RBM20, SACK1A, SEPTIN4, SHC2, SHISA3, SIRPB2, SLC25A1, SLC8A3, SPARC, SRGN, ST8SIA4, ST8SIA5, STAT4, SYTL5, TBXA2R, TIE1, TNFAIP6, VNN2, ZC4H2, ZIC5

Column: jcav16p2578s1.pdf-48-ADAMTS
Genes (43): ADGRE1, ADRA2A, AMOT, AOAH, AOX1, APBB1, CA3, CCDC18, CDO1, CHP2, COL4A6, CRYM, DIRAS2, EFNA3, FFAR4, GALNT1, GLI3, GLIS1, HOXA11, INSYN2B, KCNJ16, LRRK2, MAGEC1, MAOB, MMP10, OPALIN, P2RX6, PHYHIPL, PITX2, PPP4R4, RBFOX3, ROBO3, SCN3A, SLC23A1, SORBS2, ST8SIA2, STK32B, TAL1, TDO2, TUBAL3, UNC80, ZNF804A, ZPLD1

Column: jcav16p2578s1.pdf-49-GEM
Genes (42): ABCA13, ACTN2, ADAM12, ANKRD1, ATP8A1, CA8, CFAP45, CLDN11, CUBN, CXXC4, DIO2, DLGAP1, DPYSL4, ENTREP1, F2, GAB3, GALNT5, GCNT3, HHIP, IGSF1, IMPG2, KCNMB4, MAGEA3, MLPH, MMRN2, NAP1L2, NEBL, NINJ2, PKDCC, PKIA, PLSCR4, PPM1E, PTX3, RAD21L1, RASSF2, RTP4, SHC3, SIX3, SLC13A5, SLC22A1, WSCD1, ZNF233

Column: jcav16p2578s1.pdf-50-MYH3
Genes (44): ACVRL1, AKR1C3, AMBP, APLN, BCO1, CIROZ, CNRIP1, DAPL1, DTX1, DUSP6, ENTPD1, EPDR1, FAM43A, GNG4, GREB1, GRIK4, HABP2, HLA-DPB1, JPH3, KCNE3, KLF2, MAJIN, MAN1C1, MMP19, MORC4, NKD2, OAS1, OPALIN, PCDH12, PDZD4, PLCD4, PTGS2, SH2D1B, SLC22A1, SOX6, SPX, SRPX2, STAC, TLR6, TRIM6, TRIM9, TRPV2, WNK4, WT1

Column: jcav16p2578s1.pdf-51-SAMD5
Genes (47): ABCC2, AQP5, CD247, CDH13, CFAP70, CFAP95, CHRNA6, CHST9, DCHS1, DMRTA1, DNAAF1, DOCK2, ECSCR, EFHB, FOSB, GPR173, GPR55, GRAP, HLA-DPA1, IFI44L, IGFBP1, IRAK3, KIF19, KLRG1, LMO1, LMTK1, MCC, NPNT, OAS2, OPRD1, PFN2, PLIN2, PPM1L, RGS11, RHBDL3, RIMKLA, ROR2, SAMD14, SAMD9L, SESN3, SLC16A2, SLC4A5, STEAP1, TG, TIGD4, TRIM22, ZNF610

Column: jcav16p2578s1.pdf-52-CDH2
Genes (47): ALDH1L1, AQP4, ARL9, CCDC18, CDH5, CXCR4, DNAH6, DNAI3, EFEMP1, EMILIN3, ENG, F2RL2, FAR2, GRK5, HGD, HOXA10, LAMA2, LANCL3, LGI2, LIPC, LMX1B, MAPK11, MMP17, MTSS1, NALF2, NHSL2, NKX3-2, NLGN3, NPTX1, PCBP3, PINLYP, PLCH1, PODNL1, RASGRP1, SDK2, SKAP1, SLC1A1, SLC44A5, SLC47A2, SNPH, SPEF2, STEAP2, TESC, TTLL7, WNT10B, ZNF429, ZP1

Column: jcav16p2578s1.pdf-53-CPP
Genes (45): ADGRG4, B4GALNT2, BAHCC1, CD22, CD34, CDH26, CMKLR2, CNTFR, CRHBP, CUX2, CYTIP, EFR3B, FAM53A, FLI1, FTCD, HDX, HHEX, IGF2, IGFN1, LAMB4, MEGF11, MMP2, PRDM16, PRKD1, RAB3B, RCAN2, RNASEL, SAMD13, SCN2A, SLC26A1, SLC35G2, SLC40A1, SLC44A4, SLC7A10, SPAAR, STX18, TAGLN3, TCAF2, TECTA, TGM5, THSD1, TNFSF14, TPK1, ZFP92, ZNF345

Column: jcav16p2578s1.pdf-54-AQP5-A
Genes (48): ADGRA2, AHRR, BNC1, CD79B, CLMP, CLXN, COX7A1, CP, CTSS, CXCL5, DPYD, EEF1A2, EGF, EPHX4, FGF13, FHOD3, GABRP, GALNT1, GGT1, HACD4, ITGAX, LCTL, LONRF2, MAGEA6, MAP2K6, MAP3K1, MLLT11, NEK10, NLRP1, OLFML3, PARP11, PDIA2, PDLIM4, PLPP3, PPFIBP2, RASGRP1, RELN, S1PR1, SLC16A4, SLC16A6, SLC26A7, SMTNL2, TTYH2, ULBP2, VAT1, ZNF19, ZNF790, ZSCAN1

Column: jcav16p2578s1.pdf-55-CPEB1
Genes (45): ABTB3, ACHE, ACSM3, ARSL, ASB9, B3GNT9, BTNL9, COCH, CXCL12, CXCL6, DYNLT4, IFI44, ITGA5, ITIH5, JCAD, LAMA4, LGR6, LIMD2, LMO2, LRRC17, LY6G5C, MAPK12, MPZ, NRGN, OGFRL1, PCDHB9, PDE2A, PDE4D, PLAAT4, RAMP2, RNLS, RPA4, S100Z, SCARF2, SH2B3, SLC2A5, SLC3A1, SLC47A1, SOX5, TBXAS1, THBS4, TSPAN1, USHBP1, VAV3, ZNF382

Column: jcav16p2578s1.pdf-56-GDPD1
Genes (39): CARD16, CCNB3, CD7, CFAP69, CGNL1, CHST10, DNASE1, DNM1, DOLK, DPY19L1, ECM1, ESPNL, GAS1, HOGA1, ITGA10, MMD, MSX1, OASL, OTUB2, PAPLN, PHETA2, PKIG, PLA2G4A, PNPLA7, PRSS35, RARB, RHOU, RRAGD, SIPA1L2, STARD8, SYT16, TBX1, TLR1, TMEM37, TTC28, VEPH1, XKR4, ZNF280A, ZNF547

Column: jcav16p2578s1.pdf-57-TBX2-AS
Genes (48): AKR1C2, AMIGO2, AP1S2, ASRGL1, BCHE, CASP1, CCL5, CFAP418, CFAP54, CFI, CLU, CYP1B1, EEF1A1, EGFL7, ENTPD8, FHAD1, FOS, FRMD4A, GPR162, HOXA4, ISM1, KIF5C, KITLG, LY96, MFAP3L, MLLT3, MTCL1, NFKBIZ, OAS3, PGBD5, PIR, PLAAT3, PRAME, RAB6B, RBM24, SERINC5, SLC52A1, SLC9A9, SPATA2, SULT1C4, SULT4A1, SYNE1, SYNE3, TCN2, TGFB1, TMEM64, TNRC6C, ZNF223

Column: jcav16p2578s1.pdf-58-EVC
Genes (45): ADAM11, AK9, ANXA2R, C8orf88, CAPN5, DAPK2, FABP3, FOLH1, GLRX, GSG1L, HAP1, HOXA3, IFI27L2, ITPR1, KAT2B, MAMLD1, MAPT, MEIOC, MGAT5B, MSRA, MVB12B, NR2F2, PLA1A, PLAAT1, RASL12, RGL1, RPGRIP1, SALL1, SCUBE1, SIGLEC9, SLC37A2, SLC4A8, SMPD1, SPATA7, STEAP1, THNSL2, THPO, TMEM91, UAP1L1, WNT3, ZEB1, ZNF320, ZNF423, ZNF502, ZNF589

Column: jcav16p2578s1.pdf-59-APBB1IP
Genes (43): ADORA1, BATF2, CACHD1, CACNA2D1, CAMK1G, CEP126, CFH, CPM, CXCL1, DGCR6, DND1, FIBCD1, FLRT3, GAREM2, GLT8D2, GPAT3, HCLS1, HOXB13, KIF26B, LBX2, LPCAT2, LRRC24, MAP3K7, MERTK, MYO7A, NXPE3, OPRL1, PHLDA1, PLA2G4A, PPM1F, PROCR, PRUNE2, RGS2, RIMKLB, SCNN1D, SLC30A3, SLC49A3, TEX19, TOR4A, TSHZ1, UCHL1, VWDE, ZBTB20

Column: jcav16p2578s1.pdf-60-MACC1-
Genes (44): ANKRD6, CDK5R1, CEP112, CLDN15, COL5A2, CYP2D6, DAB2, DENND3, DNMBP, DYNC1I1, EIF5A2, FAM89A, FMO4, GABRE, GNG2, HOMER3, ICAM2, KCNAB2, KCNH3, LAMA1, MAP1B, MYLK, NECAB2, NID1, PLB1, PNMA2, PREX1, PTK6, RAB27B, RESF1, RFFL, RIPK2, SARDH, SEMA6B, SLC19A3, SLC38A4, SNX10, SPP1, STUM, TAMALIN, TLR5, TMEM98, UBAP1L, ZNF667

Column: jcav16p2578s1.pdf-61-PCTP
Genes (46): ADAM8, APBA2, BMERB1, BNIP3, BRSK2, BTBD19, C17orf58, C1orf226, CAMK1, CAPS2, CTHRC1, CYP2J2, DCBLD2, DNAAF8, DUSP19, ELOVL2, FGFR4, FOXF2, GLI4, HOXA13, HOXA2, IFI35, KCNC4, KIF26A, LHFPL2, LIPH, MAST4, MCIDAS, MPP1, NWD1, PAPSS2, PMP22, PRODH, PTGIS, RUNX3, SCARB1, SDSL, SEPTIN4, SLC25A4, SLC6A20, SNRK, SYTL4, TBC1D8, ZBTB47, ZNF114, ZNF134

Column: jcav16p2578s1.pdf-62-RHCE
Genes (43): ABCA1, ABCA5, APH1B, ARL4D, ASB2, CA12, CFAP53, CMTM3, CROT, ERLN, FLT4, GALNT1, GPR153, GPRIN3, GRIN2B, GTF2H2, HEYL, HOXA5, LAMC3, LPAR3, MAPK10, MCOLN3, MGST3, NLGN1, NPEPL1, OSBPL5, OSGIN1, PCDHB5, PDGFRL, PPP1R3A, PTPRB, RAB31, SEMA3G, SHBG, SLC16A7, SLC7A2, SLC9A5, TLR3, TMEM44, TPBG, WIPF1, XAF1, ZNF284

Column: jcav16p2578s1.pdf-63-NKX2-8
Genes (45): A4GALT, ALDH2, ASIC1, C9orf43, CCDC13, CCDC17, CD44, CFAP20, CFAP74, COLQ, DACT3, DNAJC2, FBLN1, GDPD5, GLYCTK, GMPR, GPSM1, GPX3, HMGN5, IL6R, INPP1, ISL1, LRRC63, NAGLU, OSBPL7, OSGIN2, PCOLCE, PDGFRB, PHLDA2, PIK3R1, PIK3R3, RBM11, RIN1, SAMD9, SARNP, SCN8A, SEMA6C, SH3TC1, SLC12A5, STAT1, SYT3, TGFBI, TMOD1, TRANK1, TTLL1

Column: jcav16p2578s1.pdf-64-ZNF234
Genes (40): AARSD1, BTD, C2orf72, CAPN14, CCDC15, CHRD, CLDN16, COA3, DLK2, DRAXIN, DZIP1L, GBX2, GNAL, GRK3, HMX1, HOXA6, HOXC6, IFTAP, IKBIP, IL11RA, KCNMA1, LRRC4B, MR1, MRGBP, OPALIN, PFKM, PLOD2, SEPTIN5, SLC15A1, SNX22, SPAG4, SRD5A3, SULF1, TFCP2L1, TGFB3, TNFSF10, USP44, VASH1, WASF1, ZNF155

Column: jcav16p2578s1.pdf-65-JUN
Genes (47): ACOT1, ADAP2, ANXA4, AQP11, ARSG, CCDC88B, CHST2, CLRN3, COG1, COQ10A, CRYGS, DIPK1B, EGR1, FBF1, FMNL2, GDF11, GFRA3, HIVEP3, HYPK, KCNIP2, LHX2, MOXD1, NOS1AP, NUDT14, PDCD6IP, PDE6A, PITPNM2, PPP1R16B, PRR7, PRTG, RAI2, RPL39L, RSAD1, SH3TC2, SLC15A2, SLC46A3, SP5, STRADA, SULT1A1, SYNPO, TCF12, TIMP2, TNS2, UBE2L6, ZNF235, ZNF420, ZNF569

Column: jcav16p2578s1.pdf-66-BNC2
Genes (46): ABCB6, ADGRB2, ANKHD1, ASIC3, C3orf18, CA2, CCDC13, CDKN1C, CRLF1, DSE, DYSF, EDA, FBXO10, FTSJ3, GPC4, GPER1, GPR135, GPR158, GSAP, HHAT, IFI16, IFIT1, ITGA6, LRMDA, LRP4, MBLAC1, MCRIP1, MGST1, NMNAT3, NT5C3B, OSTM1, PASD1, PHETA1, RBPMS, RNFT1, SLFN12, STXBP4, TBX2, TECPR1, TRAF5, TRNP1, TUBA8, ZNF222, ZNF396, ZNF697, ZNRF2

Column: jcav16p2578s1.pdf-67-ZNF227
Genes (45): AJM1, ARL4C, ARMCX1, ARSJ, ASPHD2, BICD1, BLVRB, BRSK1, CASP4, CD177, CRADD, DGCR6L, DPY19L1, FGGY, HCFC2, HIGD1A, HMGCR, HMOX2, HTRA1, INPP4B, INTS2, JAZF1, KLHL3, LMF1, MBL2, MDH1B, NRP1, NRROS, OXLD1, PAQR6, PLCB2, PLCXD2, PLD1, PPP1R9B, PRKACB, PRKCA, SETX, SH3RF2, SLC10A4, SLC25A2, SLC35E3, STK39, STYK1, VCAN, ZNF45

Column: jcav16p2578s1.pdf-68-BAZ2B-A
Genes (40): AGA, BBS4, BCL2L13, CARD6, CCDC88B, CD302, CDHR1, COPZ2, DPM3, EHHADH, EIF4E3, EME2, EXOC7, FRMD4B, G6PC3, GAMT, GPR27, HOMER3, IL10RB, IL17RA, INTS6L, MGST2, NDRG2, NF2, NKIRAS2, NRIP3, PCSK1N, PHYHD1, PLD6, PPM1M, RTL6, SFXN5, SHC1, SLC26A1, SLC38A1, SNCB, TEX9, TK2, ZFHX2, ZNF226

Column: jcav16p2578s1.pdf-69-LINC026
Genes (49): ABHD4, ALPK1, ANK2, ARMCX4, CCDC47, CEP290, CFAP53, CHD1L, CPQ, CYB5D2, DAPK1, DOCK4, EVA1B, FXYD6, GALK1, GSTT2B, HDAC10, HDHD5, HTATIP2, INPP5F, KLHL22, MFSD11, MKS1, MRPL10, MXD4, NEK6, NME4, NUDT17, OPALIN, PCDHB1, PHKA1, PIK3CG, PRRX2, SH3RF3, SIRT2, SLC38A6, SNCA, SNF8, STARD3, THRA, TTLL12, TXNRD2, ZNF112, ZNF225, ZNF285, ZNF529, ZNF85, ZNF850, ZNFX1
